Paper: PMC2199116
Gene lists read by software from the paper's tables and supplementary files (Rummagene). Names were converted to human gene symbols, whatever the organism studied; row order is not kept.

Column: 97-0612.nxml--Animal
Caption: 34 transgenic animals and 1**2**  Negative Control Littermates of Transgenic Mice ExaminedC1C2C3C4C5C6C7C8C9C10C11C12
Genes (8): C12orf57 C2 C3 C4A C5 C6 C7 C9
